Paper: PMC7547871
Source: Rummagene, which extracts columns of genes from supplementary tables. Genes are given as human symbols even where the study used another organism, and not in the table's order.

Column: XAN.docx-4-Unnamed_0; XAN.docx-5-Unnamed_0
Genes (14): RPL23, BBS9, RPL21, C12orf57, C2, C6, C5, RPL24, RPL22, C7, PLAC8, C4A, C3, C9
